Paper: PMC7809594
Source: Rummagene, which extracts columns of genes from supplementary tables. Genes are given as human symbols even where the study used another organism, and not in the table's order.

Column: mmc2.xlsx-Supplementary_table_1-Kinase
Caption: position weight matrices (PWMs) for 179 kinases; all phosphosites and PWMs are given in **Table S1**  Table S1. A List of All 9,084 Kinase-Substrate Relationships Used for This Analysis, Related to Figure 1
Genes (129): ZAP70, RET, PAK1, CAMK2A, PTK6, CSNK1E, PAK2, MAPK7, MAPK8, TPK1, MAPKAPK2, ABL1, PDK1, PTK2, ERBB2, MAPK3, CDC5L, CHEK1, PRKCQ, RPS6KA1, MAP2K1, IRAK4, LRRK2, MARK1, RPS6KA3, HIPK2, PIM1, CSNK1D, CAMK4, PRKACA, PAK4, EPHA2, PKN1, PRKAA1, CSNK2A1, PDGFRB, KIT, EGFR, MARK2, CAMK2D, CDK6, PRKAA2, CDK5, GRK2, INSR, CSNK2A2, ITK, IKBKE, TBK1, BTK, IKBKB, CDK3, MAPK1, DAPK3, HCK, GSK3A, CDK4, RPS6KA5, CDK7, JAK3, MAP3K5, BMX, CAMK1, MAPK11, NEK6, LCK, SRC, PLK2, PLK1, PRKCB, DYRK2, FYN, BRAF, PRKCH, AURKB, SRPK1, GRK5, OXSR1, ROCK1, SYK, STK3, PRKG1, MAP2K4, TGFBR2, LYN, STK11, PRKCZ, SGK1, PRKCG, ABL2, CHUK, AKT1, CHEK2, PRKCI, NEK2, RPS6KB1, PRKD1, CDK1, EIF2AK2, MET, CAMK2G, CSNK1A1, ALK, MAPK10, GSK3B, STK4, IRAK1, CDK2, PRKCE, MAPK9, AURKA, TTK, JAK2, CDC7, FGFR1, PTK2B, MAP3K8, CDK9, IGF1R, RAF1, AKT2, MAPK14, PDPK1, PLK3, PRKCA, JAK1, PRKCD, DYRK1A, MELK

Column: mmc4.xlsx-Supplementary_table_5-Unnamed_0
Caption: all human kinases having a high probability for at least one of these specificities (**Table S5**)  Table S5. Table of Naive Bayes Probabilities for All Ser/Thr Kinases in Humans Predicted to Have at Least 1 of the 5 Preferences Modeled (P+1, R-3, P-2, R-2, and L-5), Related to STAR Methods
Genes (168): RPS6KA6, CAMK1, RPS6KA1, HUNK, CDC42BPB, GSK3B, PSKH1, CILK1, MAP3K7, CDK15, PAK5, CDK20, MYO3A, STK38, SBK1, MAPK4, DAPK2, MYLK, TSSK3, CDC42BPG, PNCK, WEE2, MAP3K12, PIM2, SRPK2, AKT1, MARK2, MYLK2, CHEK2, SGK3, PRKX, SRPK1, AURKA, MAPKAPK2, MAP2K7, STK17B, CLK1, PRKACA, HIPK3, BRSK1, RPS6KB2, MYLK4, CDK10, AURKC, CDK2, STK11, STK38L, DMPK, RPS6KA2, ROCK2, CDKL5, CHEK1, PRKCB, MAPK10, PAK1, ARAF, MAPK12, BRSK2, MAPK9, ROCK1, DYRK3, CDKL1, CAMK4, DYRK2, AURKB, CAMK2G, CDK6, CDK4, CDK14, PRKCH, CAMK1G, SGK2, CAMK2B, MAPK3, PAK3, PAK4, STK17A, CDK7, SIK1, MYO3B, RAF1, MARK1, PRKACG, CDK11B, PRKAA2, BUB1B, BRAF, RIPK4, DCLK1, TRIO, PAK6, PIM1, MAPK8, PIM3, SNRK, SIK2, PRKACB, PRKCD, PRKAA1, PAK2, NIM1K, DCLK3, MARK3, CLK4, SGK1, CAMK2A, DYRK1A, PRKCQ, CDKL2, KALRN, MAPK13, HIPK2, CDK19, MAPKAPK3, CDK5, VRK2, MAPK1, MAPKAPK5, CDK3, DCLK2, AKT2, GSK3A, CDK11A, RPS6KA5, MOK, CAMK2D, NUAK2, MAPK15, MAP3K20, RPS6KB1, CDK13, NUAK1, CDKL3, CAMK1D, CDK12, CLK2, SIK3, MAPK11, MAPK14, DAPK1, MASTL, ACVR1C, MAPK6, TSSK6, PRKCG, NLK, CDK1, AKT3, CDC42BPA, RPS6KA3, HIPK4, RPS6KA4, SRPK3, CDK8, DYRK4, CDK9, CLK3, PRKCE, CDKL4, MELK, MAK, PRKCA, DYRK1B, MYLK3, HIPK1, RSKR, MAPK7, DAPK3
